Paper: PMC3273949
Source: Rummagene, which extracts columns of genes from supplementary tables. Genes are given as human symbols even where the study used another organism, and not in the table's order.

Column: tog-5-2012-001.nxml--Gene_name
Caption: the Sequenom OncoCarta Panel v1.0. This mutational panel interrogates 238 mutations in 19 oncogenes (**Table 1**)  Mutations assayed for each of the 19 Genes in the Oncocarta v1.0 Mutation Panel. A total of 238 mutations were assayedABL-1AKT-1AKT-2BRAFCDK-4EGFRERBB2FGFR-1FGFR-3FLT-3JAK-2KITMETPDGFRaPIK3CAH-RASK-RASN-RASRET
Genes (10): BRAF, EGFR, ERBB2, FGFR1, FGFR3, JAK2, KIT, MET, PIK3CA, RET
